Paper: PMC9899229
Source: Rummagene, which extracts columns of genes from supplementary tables. Genes are given as human symbols even where the study used another organism, and not in the table's order.

Column: 41389_2023_448_MOESM2_ESM.docx-1-Primer
Caption: in normal colon tissues than in colorectal cancer tissues (Fig. 1B and Supplementary Fig. **S1A**)  Supplemental materials
Genes (8): CCDC117, CCDC59, CCT2, DCDC2, GAPDH, KIF15, ODAD3, PBX1
